Source: Rummagene, which extracts columns of genes from supplementary tables. Genes are given as human symbols even where the study used another organism, and not in the table's order.

Genes (9): CD40LG, CRP, GDF15, ICAM1, IL17A, IL18, IL6, IL6R, MPO
Column: 12940_2023_Article_980.nxml--Abbreviation
Caption: study participants. The proteins measured, and details of the analyses, are shown in Table **7**  Inflammatory proteins measured in blood plasmaCRPCXCL8, (IL-8)IL-6IL-17AIL-33CCL2 (MCP-1)SAAICAM-1GDF15VCAM-1CD40LGDF-15MPOsST2IL-1βIL-1RaIL-18

Paper: PMC10009934
